Source: Rummagene, which extracts columns of genes from supplementary tables. Genes are given as human symbols even where the study used another organism, and not in the table's order.

Genes (843): PPFIA3 KIDINS220 SEMA5A C1orf35 RPS10 MATCAP2 MAMLD1 GSTP1 H1-10 PPL EGF COX6B1 AMT SLC3A2 PARK7 ANKS4B NPPB SRD5A1 HUWE1 TYRO3 HNRNPH3 TUBB4A WBP11 NAA20 SPTBN1 CRADD CORIN OAT ARHGAP11A TUBA1B UBA2 EEF1G ADAM12 CENPA ZBED4 H2BC18 CCT6A EPCAM ADGRG4 FKBP3 BMP6 GANAB ATP2A1 NEK1 PHB1 AFG3L2 CLIP3 PHACTR3 RPL7 SMPDL3B ACY1 LSM14A C9 CSTB LGALS1 B3GALNT2 C2CD2L UBB HINT1 INSM1 TBC1D1 SLC39A7 C1QBP KDM4A TBCB BSDC1 ACSL6 SUMO4 SRP54 LDHB UNC5CL CDC27 TMF1 BRPF3 PSMD4 USP49 ADSS2 SPACA1 OR13H1 ULK2 DAZAP1 TANC2 NIBAN2 VASN REPS2 PJVK MTOR MYL6 RIPOR2 ABCA12 MTERF2 TUBB4B KIF21B JAK3 KIF4B ASCC2 PRPF6 PLXNA1 DCXR LYST NEMP2 TBC1D9 PAFAH1B3 SBNO2 SDK1 RPL10 RPL18A ZNF773 TFAP4 ZCCHC12 ALPK3 LAMC2 SLC39A1 OSBPL6 ASPM COMP LRRC59 RBBP8NL NDUFS3 ILKAP MAP4 FAM47C CASP8 VKORC1L1 ENOSF1 DHX8 STK24 NEK5 PFN1 TUBA4A BZW2 NSUN4 CC2D1B EVC2 SUB1 CPPED1 SLC38A10 CEP78 ZFYVE9 KCTD7 RPL13A CCDC25 NET1 SNW1 UGGT1 COQ8B HNRNPUL2 RFC1 ZBTB48 TLCD4 GPI NRDC SPTBN4 TMEM47 PLEKHA7 ABCB10 LDHA ERP29 USP9X SREBF2 COL6A3 AVIL MAK VPS18 OXCT1 RTCB WDR27 ASCC1 LRRC37A3 MLC1 FLT4 DCLRE1A PCNT UBA7 PLXNA2 XIRP2 SENP3 RANBP2 WFDC3 PRR14L H1-1 TPM1 PADI6 BAZ2A APOE FRA10AC1 FREM3 NAT1 DDX52 UBE2J1 ICAM5 CFAP141 LYRM2 SLC25A5 RPS2 WDR11 CEP135 SLC15A4 APCS IFT140 BANF1 SLF2 HPX AHSG TEX15 PADI1 ATAD2 COX7C RIMS2 MACC1 FUBP1 RNF149 SYPL2 MORF4L2 CCER2 PLEKHH2 SARNP ASXL2 SRSF2 APCDD1 KIF19 SUSD1 H2AC6 SRSF7 LRRK1 TMEM67 AK2 BEND2 USP6 NDUFB1 RTN4R RBPJL DNAJB14 FBXL3 KCNQ5 PLAGL1 CYP7B1 TAP1 AKAP9 HNRNPL PEX16 DMXL1 KCNQ2 PAXBP1 KIAA0513 SHISA7 GARIN2 CNTN5 RPL35A MEX3A ISCA2 RPL15 PABPC3 RPS21 MAST2 EIF4B CCT7 MAT2B TMEM69 KHDRBS1 DYNLT4 DCTN2 SLIRP SLC4A5 HMGCLL1 HADH ANKRD26 CPLX3 SNX33 CALD1 OR2AE1 DUSP1 MAD2L1 CARD9 ABHD1 PPIF PAN2 TAF2 INPP5D COX6C SPAG5 PREX2 TCOF1 YARS1 MDC1 ENO3 SEC11A PDIA6 THOP1 MRPS18B SNX21 SRMS FTSJ3 APEX1 TFG H2BC5 CBX5 TEP1 PAX7 FILIP1L VCAN AOC2 GRIA3 CDKL2 HNF4A TBC1D9B CEP57L1 AFG1L SMC1A TRAPPC9 MYH7 EFCC1 PDCD11 ARHGAP23 SLC25A12 IRS2 H2BC21 PKIB TMEM266 RPF1 BNC1 APOM CHCHD2 TIMM8A NASP THSD1 H2AC14 KRT16 PRDX3 ERCC6 RPS27 LNPEP STMN1 PLXNC1 ATP10A CCDC125 ACIN1 MEIKIN PABPC1 PKD1L1 NDUFS7 MKI67 BRD2 ADCY1 USP47 C3 ZNF695 COX5B SLC35E2B NEU4 INSC SMC3 PDE8A SLC27A2 MYBL1 ARHGEF40 PARP1 CWC22 WASHC4 IL36R LRP4 MTCL2 TAC3 TPR DPYSL5 PTPRM WRNIP1 IGSF9B PDE11A PAK4 CSGALNACT2 GJB1 PDE4A WNT6 RANGAP1 FAM120A GJA10 CIRBP RIDA SYNJ2 CASZ1 POTEE GPKOW ZFP36L1 CCAR1 DUT TLR9 USP19 PTK2B ARFGAP1 PRAG1 BAZ1A NUMA1 HMGA2 RIF1 MOCS1 ITIH2 LMNB2 ZNF181 ADAMTSL5 C1orf52 PLEKHM3 IDO2 PARP12 COG1 ITGB1 NCAPD3 CAMTA1 PCP4 SEPTIN9 EWSR1 AVEN ERAS RPL23 CA2 TMOD3 ANP32A PIK3R4 SLC25A3 UBA52 ADA2 LAMA2 ALCAM NUDC HOXA4 FUS TUBA1A NOTCH2 POC1B CCDC88A LSM8 SERPINF1 PHF8 ZGRF1 SETDB2 SCNN1D MANF ASB10 CCDC157 SNRPD2 GTF3C1 COX5A BCL7C SHANK3 LTAP1 ITCH AP1S3 ATP5PD IL25 VWA8 RBMX CENPV CEP152 NOA1 HS3ST6 CUL5 EBNA1BP2 HINT2 TNPO2 RASL11B TAF7 OTOG LRRTM3 ABI3 SRP9 YBX1 WNT7A DMRT1 SNAI1 PCSK9 SLC16A5 EFHD2 SF3B1 DDX39B SNX19 GLRX5 SYNCRIP SGSM1 TIMM13 NOTO PTGES3 NR1D1 MOV10 MAPK1 CCDC6 KYAT1 TBCA SPTBN2 TOMM5 CCAR2 ABCC1 CDK14 PRDX1 TMC3 TNXB USP11 TESK1 TUBB2B TRRAP GPR39 SRSF9 CIP2A PRPF8 BRIP1 DBI DEFB119 ADAMTS5 RAMP1 WWP2 AHCY SERPINF2 RPS6KA2 GABRR2 CPEB4 RPL14 CHRM2 WDR62 CPB1 FBXO41 SMCHD1 B4GALNT3 RALGPS1 FN1 BBOF1 TXNDC16 MAST1 CARHSP1 ACADM NDUFS8 ERCC2 PCMT1 ELAVL1 PHLPP1 PRKACG ZFHX4 MMP26 ADAR SMYD5 CHGA TF PDCD5 SCAF8 KIAA1549 PEAK1 YLPM1 RCN1 AASDH SYNRG ENOX1 TAGLN2 OCEL1 DBN1 FCER1G UCKL1 SNX7 URGCP TDRD15 ZNF407 CAT KIAA1217 ERICH3 NWD1 IFNL1 DGKI VILL RPL27A H2BW2 ENC1 ERH CCDC158 COQ6 C8orf34 SNRPB SRRM4 KRT84 NEK4 MPRIP HIBADH MLH1 MED6 DCAF11 DOT1L CLTB DHX9 NEFL PCBP2 VRTN CCDC15 PSIP1 TSEN34 BICD2 TXNDC5 DPM1 RABEP1 RPL4 MRPS15 GTF2I IGFBP2 MATR3 TSGA10IP RPL35 PRKCSH SRRT ESPNL HMGB1 FER FIGNL1 H2BC15 MTHFS EMILIN1 GRN CEP250 GIMAP6 VPS16 MTCL1 SAFB STXBP5L POP1 NOLC1 MTHFD1 B4GALNT4 SF3A1 DMKN CCDC166 ALPK2 EVPL PFDN6 PPP1R14A DELE1 DPY30 HSP90AB1 SPTB SLC25A13 NDUFA8 NUCB2 FASTKD2 RBFOX1 FAM170A MBOAT7 RUNDC3B TERF1 MT-ATP8 TMC8 HMGN3 PPP1R12B SF1 YRDC MUC17 PQBP1 AKAP13 WDSUB1 F2 RPL24 SPTBN5 SEPTIN5 EHMT2 VIRMA DNM3 SIPA1L2 C12orf71 PDE7A RALY CD86 THRAP3 UQCRB KIFC2 PCNX2 MAP1B SRSF12 AGA UQCRFS1 RBM3 RANBP17 ZFTRAF1 SLC25A18 KIF1C SLC25A31 IGBP1 SNX20 EIF5AL1 ARHGEF26 KIRREL1 F9 HSPB7 KHDC4 GOT2 CASKIN2 PTPRJ PPP3CA MAPKBP1 P3H4 VAV3 MYO1D RAP1GDS1 FLII NEFM ANKS1A IRAG2 APOC3 UCHL1 KANK3 CDH1 CAPZA1 DDX17 NOP56 FBLN2 PRDX4 AKAP12 SLC25A25 EP400 PNLIP WNK4 KLHL1 FAM50B CACNA1G SRBD1 CDH23 SLX4IP MT1E HIRA DSCAML1 CHKB TRMT5 WDR48 MPHOSPH8 HGFAC RAG1 CCDC14 MAGEB17 ATP5F1B IL11 DDX20 NR5A1 IDH3G RPS8 IL17RE TMOD1 TG RAB32 H2BC12 SORL1 TARDBP BCLAF1 ZNF2 HS1BP3 TSPYL2 LMO7 TTC1 CFAP57 SLC35D1 IQCN HNRNPAB RC3H1 ADAMTS15 RAP1B HS3ST2 NEDD8 UBE3B OXA1L H2AJ HNRNPUL1 MBNL2 TUBB GALNT17 DCTPP1 ACTB ARHGAP36 COXFA4 NME1 CDC34 GAPVD1 UHRF2 GPATCH1 LARP7 ART4 ENY2 SIPA1L3 HMMR RPL26L1 BRINP3 HDHD2 MIA2 BPTF HNRNPH1 IKBKB NCAN PLCXD2 TRIM14 CCDC8 PGP RPL34 ATP5PF SLC44A2 RPL21 IL21R PLEKHN1 MROH5 KANSL1L HMGB2 TAF4 TTBK2 SERPINA12 DMD CCDC187 RPL36A RPS11 AKIP1 RPS6KA3 A1BG ALK GPT ATP2C2 BAIAP2 ATP1A3 KLRF1 WDR44 LMNTD2 MPO ORC5 CCT3 H2AC25 JPT2 ASXL1 LRRC45 TSKU SLC25A6 MXRA5 FBLN1 RIN1 TFAM TIAM2 NFE2L2 MAP2 TMX1 SNRNP200 KRTAP10-11 CABIN1 CYP2F1 KCTD9 BCR KRT20 RPS18 SH3BGRL3
Column: 12014_2019_9263_MOESM3_ESM.xls-Venn_diagram-Unnamed_1
Caption: between HaCaT and BroLi was small, the cell line BroLi has been omitted. Figure **3**  Additional file 3. Table S2. Lists all proteins that are shown in the Venn diagram (Fig. 3). First each cell line was compared to the reference cell line HaCaT. Then the cell line specific proteins of each cell line (MCC13, MKL-1, MKL-2, PeTa and WaGa) were related in a Venn diagram to show similarities and differences

Genes (1089): NAA20 PRKG1 FBXL3 TNFSF14 CIRBP WWP2 H2BC15 MGA SNW1 HINT1 H2AC6 VPS16 CPLX3 ERAS CCDC8 PSME1 GAPVD1 TPI1 UQCRFS1 DCTPP1 LRP4 RBFOX1 FREM3 SGSM1 C1orf52 RPLP2 MXRA5 SRP14 CRADD FRA10AC1 MAPKBP1 NLRP4 RPF1 LMNB2 TESK1 ABCB10 RPL34 TUBB LRRC37A3 WDR48 PLIN3 HMGB2 B3GALNT2 EVC2 SCARA5 ESPNL PHB1 CDKL2 ZFP36L1 PDE7A SNAI1 OR2AE1 NAT1 MSN SRRM4 PDLIM1 OXA1L TYRO3 TMEM150B CBX5 CCDC166 RPL18 MAN2A2 GTF2I RPS21 RPS24 FILIP1L CACTIN PARP1 PNLIP GLRX3 ARHGEF40 CLTB RPL8 HNRNPM SNX20 ITCH POTEE COQ8B WNT6 COL6A3 RANBP17 PPIA ALCAM ERH TMF1 C2CD2L TFG ARFGAP1 SERPINH1 LMO7 FBXO41 NET1 RALY WDSUB1 SUB1 DCLRE1A ADAMTSL5 BBOF1 TSNARE1 SENP3 TAGLN2 LTF AKTIP MELTF H2BC9 USP9X EPB41 MYH9 AFG1L UBA7 ITPRID2 DBN1 G3BP1 PJVK TUBB2B ZCCHC12 HADH HNRNPH1 TG RPS10 NDUFS7 TBC1D9 RANBP2 FUBP3 ENC1 OR13H1 PIK3R4 H3-5 CARD9 COX6B1 DND1 COQ6 SRSF7 TMOD1 ENO3 PFDN6 FBLN2 MBOAT7 KCNQ2 PREX2 IQCN POFUT1 PADI1 PPFIA3 DDX39B TEX11 MYH7 SNX7 SEMA5A SLC38A10 TPM3 SERPINA12 PRDX3 ORC5 ATP11C LMNA EIF4H TMX1 TUBB4B TBC1D1 PLXNA2 PABPC1 H1-1 PCSK9 CABIN1 SNX21 LDHB ALK MAK FUBP1 HNRNPL SRP54 KIAA1217 CDC34 SEC11A YWHAZ SEC23B SMC1A IL36R TARDBP EHMT2 HMGB1 CCDC157 TSPYL2 EP400 HNRNPUL2 TERF1 KIF4B RBMX MINDY2 ZBED4 RC3H1 PPP1R12B MIA2 SLC44A2 YBX1 KCTD7 KHSRP XIRP2 UNC5CL FASTKD2 PRKCSH SYNRG BRIP1 EEF1G SIPA1L3 BCLAF1 R3HDM2 DHX8 NEMP2 CAVIN1 UBA2 IKBKB APCS NOTO INSC SRSF3 TMEM151A FN1 H1-2 BEND2 MTOR RPLP1 RPL7A MARCKS DUT F9 DNM3 PDCD5 ADAR PLEKHH2 RPS20 RPL6 TSGA10IP KRT19 CCDC25 VWA8 LRRC45 PLEKHN1 CPB1 RPL7 IFNL1 DGKI WRNIP1 SBNO2 BICD2 SPAG5 SREBF2 PLCXD2 BRD2 MTHFS RPL24 GJA10 UBE3B OLIG1 ZNF773 RPL15 MAP7D2 MCM8 RPS16 ERP29 AGXT NSFL1C KRT17 RAP1GDS1 SLC35E2B SLC15A4 ACADM SDK1 ASPM MDC1 CFAP141 ABCA12 RBPJL SUSD1 MAMLD1 HNRNPA2B1 B4GALNT3 H1-0 SERPINF2 NOTCH2 PHACTR3 SRSF2 MAST1 NPM1 ADA2 PCP4 MAPK1 NEK1 C3 CEP57L1 DMKN ASB10 SRSF10 CAST KANK3 ACTG1 RTN4R PAN2 SLC25A5 RPS3 LTAP1 TTC1 RPL18A RPL35A ZNF181 ZNF407 NCOA6 DDX20 C12orf71 DELE1 PLEKHA7 ALPK3 GCN1 S100A14 GALNT17 ARHGAP23 SH3BGRL3 RFC1 PRKACG TACSTD2 ACSL6 PAFAH1B2 PLEKHM3 MOV10 RPS6KA2 TLCD4 AMT RPL36 TAC3 TXNDC16 SCAF8 CEP152 SF1 EZR A1BG MUC17 DPYSL5 COX5B PTK2B KIRREL1 PTPRM OTOG FKBP3 RPL26L1 STK24 SLC25A13 RAG1 CPEB4 PCNX2 MFF GRN KIDINS220 ULK2 C1QBP IL21R H1-5 TNPO2 DNAJB14 THRAP3 TPM1 COX7C HNRNPK NDUFS3 ZBTB48 PCMTD2 HS3ST6 DBI RPS29 PRDX2 RPS5 NDUFS8 FIRRM H2AJ UCKL1 CAT PEX16 KIF1C SYNCRIP USP19 KCNQ5 BRINP3 PPP1R14A PGP CCDC14 NCAPD3 SLC25A6 SLC39A7 MAD2L1 NR5A1 ZNF280D GPR39 MNMIP1 CEP78 WDR89 HMGA2 BID KIF19 ELMOD1 THSD1 SF3B2 ANXA2 AP1S3 DCTN2 PRR14L NARS1 ATP1A3 HNRNPA3 YRDC S100A11 PTPRJ LSM8 TPR SLC4A5 PKM HGFAC KRT5 EPCAM BPTF FLII AP1G2 SLC16A5 JPT2 BSDC1 SRSF9 ZNF2 PRSS56 RPL3 EIF5AL1 ATP10A WFDC3 OPRD1 SLC39A1 TLR9 MDH2 SLF2 ERCC2 PQBP1 ZNF695 EFCC1 MAP1B VCAN CD247 DPY30 ACOXL DEFB119 GPI CC2D1B TAP1 ATP5PD IRAG2 ADAMTS7 CEP250 FBLN1 RPS25 ATP5F1A UBA52 KRT8 KRT6A TOMM5 HSPB7 TCOF1 TIMM8A CCAR1 ENOSF1 HMMR RIMS2 HNRNPC MAST2 NUCLEOLIN PCBP1 ABI3 SNRNP27 DAZAP1 NSUN4 PCMT1 ATP5F1B SYPL2 LOC102724334 CFAP251 GPT KRT13 FAM120A COMP RBMXL1 BCR SCNN1D CASKIN2 PKD1 BAZ2A IRS2 TRIM28 SEPTIN9 MRPS15 TUBA1B BAIAP2 CDC27 TANC2 ABCC1 SEPTIN5 PAN3 LAMP1 DMD DSCAML1 C1orf35 SAFB FAM47C MORF4L2 NDUFA8 KHDRBS1 TSKU DCAF11 MTPAP BAZ1A HNF4A TAF7 TRIM14 VASP ADAM12 MPO TRRAP RPL37 RPL10 HNRNPD TMEM266 NFE2L2 LRRK1 SLC35F4 RTCB DPM1 PSIP1 SMARCAD1 TBCB MTCL2 HMGN2 CEP135 PDE11A H1-10 SETDB2 APCDD1 KRTAP10-11 SLC25A31 HSPA9 ITIH2 ATP5PF ZGRF1 PLAGL1 PABPC3 SRD5A1 LRRC20 WNT7A CUL5 HMGN3 CCDC15 RPL14 MKI67 RPS28 KCTD9 TMC8 CASZ1 TMEM163 CAPZA1 RABEP1 RCN1 ACIN1 KRT20 OCEL1 LRRC59 TFAM MMP26 MCIDAS PLXNC1 AKAP12 SNRNP200 CDH23 AKAP13 NEK5 HUWE1 PRAG1 KRT7 MANF IL11 MYBPC2 KIF21B ITM2B SPTBN1 RPS7 SRP9 LRRTM3 MACROH2A1 TAF4 USP47 SLC25A25 BZW2 IGSF9B TSEN34 LDHA SRSF1 SF3A1 URGCP CLIP3 SHANK3 PRDX5 CCT3 TMC3 RIDA P3H4 RPL35 BCL7C BANF1 ATP2A1 EGF PFN1 CCDC125 TUBA1C COXFA4 PRDX4 ARHGAP36 LYST VILL DNAH3 CSTB HOXA4 UQCRB TBCA LUZP1 CCT7 TEX15 MOS KIAA1549 MLC1 HP1BP3 CEP83 KYAT1 OAT SEPTIN4 CHCHD2 KRT16 STMN1 TRIM29 TF DMRT1 LIMA1 ZFYVE9 VPS18 OVOL2 NUCB2 RPS18 TXNDC5 COX6C SRMS PPIF NFASC ELAVL1 MYBL1 WDR27 RPL23 ASXL1 PSAP MAP4 AHSG EMILIN1 BNC1 MACC1 VIRMA UCHL1 ATP2C2 TMEM69 FLT4 GOT2 BAG3 VASN RPL27A BRPF3 OSBPL6 HS1BP3 SRSF5 B4GALNT4 SNX4 APOE CORIN KIFC2 CWC22 LGALS1 PAX7 RPL13A KANSL1L EGFR PPL RPS14 ARHGEF26 LMNB1 KLRF1 SLIRP LSM14A PAK4 ADGRG4 RPL30 MED6 GIMAP6 GPKOW RPS6KA3 YARS1 CAMTA1 IL17RE SRRT MEIKIN FLNA RPS8 DYNLT4 ACY1 TRMT5 RPL31 ACTN1 PLXNA1 NCAN NUDC MYL6 ARHGAP11A EPB41L4A CDH1 RUNDC3B VAV3 ITGB1 TRIM13 H2BW2 ANP32A AOC2 NEK4 SRRM2 MROH5 CCDC6 PTBP1 SLC25A37 HNRNPUL1 ANGPTL6 PDCD11 HNRNPDL GAPDH PRPF8 SYNJ2 POP1 USP49 WBP11 TDRD15 HBB PCBP2 NME1 LMNTD2 INSM1 CCDC187 LIG3 TMEM47 HIRA TXN MATR3 NWD1 PHF8 RPS19 GARIN2 ZDBF2 FCER1G ZFTRAF1 RAB32 TEP1 IFT140 RIF1 FAM50B ALDOA HINT2 MLH1 H2BC21 ART4 KRT84 MAT2B MPHOSPH8 CA2 H2AC21 PKD1L1 H2AC25 ENY2 WDR11 CSGALNACT2 GSTP1 NIBAN2 TRAPPC9 HNRNPA1 ERCC6 NONO NUP85 CIP2A RAP1B MT-ATP8 GRIA3 SF3B1 ASCC2 PSMD4 AASDH RPS12 HSPD1 MTCL1 SNX33 WASHC4 HSPA8 RIPOR2 CENPA KDM4A SLC25A18 HNRNPAB CACNA1G FLNB H2BC5 LYRM2 NR1D1 PTGES3 MAP2 RPL29 SNRPB MEX3A TBC1D9B CHGA SLC27A2 DDX17 MT1E HSPA5 MBNL2 RBBP8NL CCER2 LAMC2 CASP8 CD86 TIMM13 SLC43A2 SNX19 UHRF2 APEX1 PRPF6 P4HB PEAK1 TTBK2 NDUFB1 TCERG1L ERICH3 SARNP CFAP57 SORL1 NPPB TOPAZ1 SPTBN4 PRPF3 H2BC17 CPPED1 WDR44 RPL22 CCT6A RNF149 FUS VRTN EFHD2 GTF3C1 TNXB WNK4 MOCS1 ALB NOA1 ICAM5 EWSR1 USP6 HNRNPU NEDD8 SHISA7 RPL4 COX5A RPL36A SMYD5 EEF1A1 LAMA2 KRT14 MAGEB17 ADSS2 H2BC12 ATAD2 JAK3 ELF2 ACTB IGBP1 NPM3 DGKQ ZNF397 CHRM2 IGFBP2 SLC25A3 PALM HSP90AB1 IVL ANKRD26 AVEN ANKS1A NEU4 H2BC18 RBM3 AKIP1 CYP7B1 USP11 RANGAP1 ANXA1 CBX3 CCDC88A SLX4IP YBX3 IL25 GJB1 CCAR2 PIEZO2 HDHD2 NRDC IDH3G KHDC4 SMCHD1 ARAP3 SRSF12 AHCY ABHD1 SERPINF1 OXCT1 FTSJ3 MTERF2 MPRIP CNTN5 TUBB4A TPD52L2 SPTB HSPE1 ADAMTS15 LNPEP NEFL ASCC1 POC1B KRT15 RIN1 HSPB1 SPTAN1 PIMREG ANKS4B PADI6 MYO1D CNTNAP4 DOT1L PRDX1 RALGPS1 SIPA1L2 HNRNPH3 DUSP1 AGA N4BP1 CARHSP1 TMOD3 PPA1 RPS27 CDK14 SPTBN5 AVIL HPX KLHL1 F2 SFPQ GANAB NASP CHKB RPL21 UBB APOM SLC25A12 EBNA1BP2 THOP1 ENO1 RPL13 HS3ST2 SLC3A2 H2AC12 RAMP1 TUBA4A ISCA2 TUBA1A PPP3CA ADCY1 PAFAH1B3 STIP1 CHST7 SMC3 RPL23A PKIB WDR62 CYP2F1 RPS11 EIF4B FAM170A RPL19 MTHFD1 AKAP9 C9 NEFM PDIA3 HMGCLL1 PHLPP1 SRBD1 CFL1 LARP7 GABRR2 ENOX1 MRPS18B PRDX6 MIF DHX9 HIBADH CCDC158 RPS2 DDX52 UBE2J1 CCDC70 UGGT1 RPS17 PARK7 IGSF21 STXBP5L H1-4 TFAP4 INPP5D NOLC1 REPS2 FIGNL1 NMI TIAM2 RPL26 ALPK2 EEF2 VKORC1L1 DMXL1 PAXBP1 SPACA1 C8orf34 H2AC14 AK2 KIAA0513 ALYREF ASXL2 GPATCH1 SNRPD2 SFN COG1 MATCAP2 ITPR2 PARP12 PDE4A YLPM1 NHERF1 EVPL AFG3L2 TMEM67 PLS1 PDE8A APOC3 IDO2 NUMA1 PDIA6 ADAMTS5 RPL12 CENPV FER RASL11B TMPO SLC35D1 NOP56 ZNF318 PCNT SUMO4 ILKAP CALD1 ZFHX4 SMPDL3B VCL TAF2 SERBP1 GLRX5 SPTBN2 DCXR BMP6 KRT18
Column: 12014_2019_9263_MOESM3_ESM.xls-Annotation-SYMBOL

Genes (32): BICD2 KCTD9 CBX5 RPL18A RPS28 SRSF7 CHGA TRIM13 FUBP1 C1orf52 FUS ULK2 SEPTIN4 CARHSP1 MGA SNRPB MAK GAPDH HSPA9 UBA2 FAU HNRNPU NUCB2 YWHAZ TPI1 LRRC37A3 PRDX2 TAF2 MARCKS SRRT FBLN2 NUCLEOLIN
Column: 12014_2019_Article_9263.nxml--Protein_name
Caption: Experimental design of the study. MCC cells were cultured in medium supplemented with 13C6l-Lysine-**2**  An overview of downregulated proteins identified in Merkel cell carcinoma cell linesHistone H1.0MGAPutative Polycomb group protein ASXL1TUBB TUBB5TAF2FBLN2PRDX2Sep-05FUSBICD2SRRTMAKCBX5CARHSP1NUCB2TPI1TRIM13LRRC37A3CHGAKCTD9YWHAZAlanine aminotransferase 1HSPA9ULK2NCLBTB/POZ domain-containing protein KCTD9Thioredoxin-related transmembrane protein 1FAUCPLXC1orf52SNRPBRPS28C17orf47GAPDHUBA2SRSF7MARCKSSerine/threonine-protein kinase WNK4HNRNPURPL18AFUBP1

Paper: PMC6921584
